Gene lists read by software from the paper's tables and supplementary files (Rummagene). Names were converted to human gene symbols, whatever the organism studied; row order is not kept.

Genes (968): MACROH2A1, BMX, CXCL5, MVP, REC8, ST3GAL5, CDK19, SGF29, EFHD1, HNRNPL, DPPA2, AAMP, KIR2DL1, TXNRD3, FAABTP, AKR1C2, YY1AP1, SCN3A, NXF1, RNASE1, TMEM123, EREG, CDK5RAP3, SSRP1, MMP9, ZNG1F, TMEM51, TTBK2, RASSF4, SCAI, FLT3LG, ZDHHC3, APOOL, BAZ1A, AMIGO2, SRGAP2, CSRNP1, NEK10, COG5, EIF2AK1, USF1, INPPL1, ZNF589, FHIP1B, TPCN2, SLC22A4, RPS6KA2, OAS1, GOLPH3, NUDT6, NME8, PTTG2, DMAP1, MAP2K6, ZNF652, RP2, PPP1R3D, ABCA1, PTPRM, KIR2DL3, MCF2L, LAP3, SCO2, CAND2, GADD45B, TNRC6A, SERTAD3, UNC93B1, PKIG, ILRUN, NPAS2, LARP4, ZMYM2, GNB5, AGFG2, SEMA4A, GBA1, RPS21, CD19, BNIP3L, TRAK2, PITHD1, KLHL1, QPCT, RNF11, STAT1, MRPL52, PTAFR, ZNF75A, RXRA, OSBP2, THOP1, AP5S1, ITCH, OGDH, SPACA9, CRTC2, JUP, ELOVL4, SLC25A20, NCKAP5L, EIF2B4, FHOD1, MROH2B, SULT1A1, NAP1L1, SOS1, THNSL1, SLC10A7, KAT6A, DNPEP, PLBD2, C1orf21, FCGR2B, SPEN, DDX39B, SLC25A29, SPON1, GTF3C5, NFATC3, SIRPG, RETREG3, USP36, EVI5, CIC, FASTKD4, RHOBTB3, CXCR3, KLHL17, IFI6, DYNC2I1, MED12, STK36, GNAO1, SERBP1, BRD9, CCDC149, CAMK1, PDE5A, TNC, TUBGCP4, SYCE1L, CASP8, METTL23, NPLOC4, EPB41L4A, GPAA1, GZMH, LIG1, ATP5MC2, UBXN11, PLAAT1, RABEP1, AP2A2, SH3BP5L, SPPL2B, CUL2, WSB1, HMGCS1, SIGLEC1, VILL, IL1R2, TBC1D20, CMKLR1, PDZK1IP1, VAPB, MED6, PARP14, RNH1, TCF3, SNRNP70, CFAP410, RAB24, CD244, ARG1, KAT6B, PPP1R12B, BTBD18, FBXO42, PRKD2, VENTX, TLR10, TLR6, STX2, TRAM1, PRRC1, TAF6L, STYK1, ZNF791, DHX30, DNM1L, DLST, PASK, MBD3L5, HLA-DQA1, HCAR3, MEGF9, RPA4, CHD3, TMEM181, ZNF878, MED15, MAN1C1, EIF2B5, OLIG2, CUX1, FGFRL1, ARHGAP17, MVK, MAN2C1, IRF7, CDKN2B, FAM110B, ANO9, DSP, PCDHA4, ADGRE1, ZNF678, C2CD2L, JUNB, TRAM1L1, UBE2L6, PSMD4, CLEC7A, HPSE, DIABLO, RUNX1, CORO7, MAFG, CCR6, CORO2A, HBD, BSG, CLCN6, TTLL1, AVIL, ZNF669, RAB4B, HMGA1, MAST1, BYSL, SIN3B, TFDP1, KLHL14, SCNN1A, NAV1, ACADVL, ARL6IP4, L3MBTL2, KAT2B, SNAP23, TMEM268, DPP4, PTPRK, GPATCH3, FZD2, IL18R1, GBF1, SLC1A5, BLTP2, DUSP1, GBP1, HIP1R, NOMO1, EYS, ROCK1, SASH3, AMT, LARP4B, PARP12, ZDHHC11, HDC, OR5K4, TRIM51, TCL1A, TBC1D10B, TIGIT, PNPLA2, SRA1, SLF2, SLC2A11, RFX4, IKBKE, MOV10, FYN, ECHDC3, FAM110A, SNX3, RRP12, RNF31, ADORA2B, SUPT5H, GALT, TMEM79, GON4L, PRMT5, ILF2, GPS2, PRDX2, PTCHD3, SIAH2, TMEM63B, SLC20A1, EPHB4, KLC2, EEIG1, BRMS1, ZNF407, SATB2, RNASE4, FAM89B, SULT1A3, ARHGEF10L, RBM10, DUSP6, DTNBP1, LCOR, SHISA2, STK17B, PPP6R1, IGSF6, OSBPL5, ARL5A, EGR1, DENND5B, TAPBP, CD86, HFE, PAICS, NOP56, ANKRD13D, IER2, TRIM52, PIK3CD, BCL2, IGF2BP2, VPS18, PPP2R3A, TRPV1, KDM5D, MFAP5, CEP164, STAP1, MATN2, STK11IP, GATD1, HELLS, OR11H1, HLA-C, FAM20C, FAM171A1, PRSS2, B3GALT6, HEATR9, SOWAHC, BANP, TMEM204, MEGF10, IFNAR2, DENND4A, ATXN1L, DCTN1, UBE2Z, GRIPAP1, BEND2, VPREB3, BEND5, NAMPT, SFXN4, PLOD1, NBL1, HBG2, MYO6, TSPY3, ANKFY1, PFAS, VNN2, RNF10, TYMP, ELP5, DHRS4, ANKRD36B, AKAP17A, GAB3, RPRD2, CLASRP, PKD1, DDX17, RPP25, MLF1, ALAS2, TMEM215, SLC38A1, CBX5, PLSCR1, PHF19, DDX6, SH3BP1, IPO4, ZNF384, HAPLN3, TBCD, REL, CEP104, UVSSA, UBR4, PIP5K1C, TRAPPC14, APBA2, CADM1, KCTD12, IL1RN, CD163, CSE1L, MCOLN1, TCEA1, SRPK2, CXorf65, SMAD9, PVR, RIT1, AREG, SELPLG, OAS3, AHSP, SLC4A1, PRKDC, FBXO7, MYO1G, BPGM, SMC1A, EPHB1, NUCB2, PPARGC1A, SH3YL1, ZMYND11, OSBPL10, TTC38, HLX, NOP2, PTPRN2, CEACAM21, PER2, SCPEP1, TRPC4AP, RPIA, ROBO3, ARK2N, RBM5, ZBTB38, LSG1, MILR1, COLQ, TF, COL4A2, TFPT, ZFP91, ZNF148, CD200, RLF, DCAF12, FLT3, FBN2, PLA2G7, HNRNPUL1, CTSZ, MMP1, RLN1, GPBAR1, WDR45, CBR3, SYNCRIP, BAG4, C3orf18, POGLUT1, CTSL, YIPF1, GAL3ST4, PTPRO, EHBP1L1, RBM38, FARSA, TNFRSF25, MME, CNIH2, CORO2B, ENTPD6, CD1D, ITGB1, LZTS1, INTS11, RNPEPL1, SAPCD1, PHKB, ADCK1, PCSK7, COASY, POU2F2, CISH, N4BP3, MBNL1, KLF4, CR2, SELENON, DCD, GNGT2, SLC25A14, GRSF1, VPS52, PIGK, METTL17, NFE2, RSL1D1, SKIC2, RAB11B, PRKX, ENC1, RAP1GDS1, FKBP5, ATG9A, ZNF354A, SHKBP1, PDXK, ACVR1B, GATA3, RRP7A, EPB42, ENTPD3, CA6, FARP1, ATAD3C, HMG20A, NR1D1, CACNA1I, RNF6, SSH1, TSPAN15, SGK1, NBEAL1, RPL35A, LTB, TNS1, URB1, LRCH3, ASCC2, DDX55, HDAC7, SPTLC2, NFKB2, AGAP3, ISG15, LTBP3, PFKFB2, GALNT10, PIK3C2B, SAP30, STAT2, KLHL3, PHKA2, RNF111, KLHL28, GSPT1, CPM, B3GALT2, COL6A1, STX10, AUTS2, SAMD9L, ZNF440, DAXX, ZNF493, SELENBP1, TRD, FOXD1, BDH1, RYR1, MSR1, TMEM127, ZMYM1, HSD3B2, MKRN1, OSBPL1A, CEL, TCL1B, SNX29, STK16, BCL7A, KIF1B, UBA1, ANG, DPP9, UBN1, MLLT10, SPG7, DDX56, SPECC1, MYO9B, ZNF117, ZNF324, RNF40, G6PC3, HIC2, SRRM2, CREM, STIP1, MMP23B, KPNA6, KCNE1, APOBEC3C, DGCR2, LRP1B, GCH1, LYZ, FCRL2, TSC2, ADIPOR1, MRPL12, CRTAP, FASTKD3, FOXN2, TRPV2, CD164, ATXN7L3, TPM2, FAIM, XRN1, MARCHF1, AEBP1, GDPD3, TFIP11, LPL, ETFDH, AHI1, MPDU1, MTF1, DIXDC1, SLAMF7, UNC13A, NANS, PTPN14, SOS2, ABCA7, GOLM1, NLRP2, SEC14L1, TTC9, F5, ABCB4, UPP1, FRRS1, TAF1C, DHX8, ZNF587B, NR4A2, NUAK1, ATP1B1, TANGO6, DYNAP, PYGO2, C11orf58, IFT27, NF1, KLHL18, EDC4, CREG1, OR9A4, RIN3, GPR18, SNPH, ARHGEF40, TLE4, SIL1, HPCAL4, ATP6V0E2, LSM5, GYPB, AKAP13, PSMA1, DGKZ, ABCC6, SLCO4C1, OASL, CCR9, HEBP1, GAA, RASSF1, RERE, GADD45GIP1, ZSWIM8, KDM6A, RAP2A, C1orf159, SPIB, ZNF76, CTC1, ELF1, NDUFB4, BAG6, SOHLH2, ZNF362, WDR46, CYB5A, POU2AF1, INTS14, CD96, KDM4B, TCF7L2, SEMA3C, KLK11, YWHAG, SFPQ, FCRL5, CREB1, ARAP1, PLPPR2, STS, TSPAN13, TRAFD1, PGK2, FOS, SALL2, PLEKHB2, INPP5B, LRRN3, ACIN1, CD151, PPP6R3, NELL2, SLFN12, TMPRSS3, CLDN14, WARS1, SPIRE1, SLC11A2, EIF6, TUBGCP3, HILPDA, COLGALT1, AK5, GEMIN8, TYK2, SPINK2, MNDA, TMEM176A, GYPE, IL18RAP, PYCR3, TMEM250, IRAK3, MSX1, LPAR1, RIOK3, C2CD4D, YBX3, VPS4A, PGGT1B, ILF3, TMEM214, CETP, TRMT44, ZBP1, CHMP7, CTTNBP2NL, SAMSN1, IGF2R, RNF8, NAGLU, ZNF281, MPRIP, BCL3, ARF1, BANK1, WDR6, PA2G4, AGAP6, PLAC8, BMF, RNF122, ZNF80, SLC38A10, ATG16L1, DENND4B, SERPINB9, CPT1B, WDR33, STAB1, EIF3B, PHF20L1, PKN2, INKA2, FAR1, PABPN1, CXCL8, IL11RA, CXCR5, ADPGK, CNTNAP2, BFSP1, FOXP1, CD248, TOX, DNM2, PYCR1, DYNC1H1, FOSB, CPNE1, POTEE, LPCAT4, RAD51D, DPY19L1, FXYD2, CLDN15, NUDCD3, RASAL3, GPANK1, SNCA, TCF7, CLN3, CD37, E2F3, CD40, PWWP2B, GLRX5, MRPS5, PAIP2B, XRN2, MOK, MARCHF6, MARK3, SLC27A2, KRT23, ZMAT3, SMARCD2, GSS, B3GNT6, MRPL20, STXBP1, NOP14, SEC16A, LGALS9, OGFR, LBH, LINS1, TSPAN32, ARFGAP1, BRD3, TIPRL, CPPED1, SEC31B, PARP10, CHD8, KLHL27, CYP1B1, ASB7, KIF13B, ALKBH2, NCKIPSD, CHD6, LARGE1, ALG8, TBC1D8, COX16, FHIT, TUBGCP2, DYNC2LI1, E2F2, RPL35, DDX23, PCNX1, TRIB1, LAT2, MARCHF8, CSF3R, LGALS9C, FMNL1, ARAP2, FECH, PAIP1, OTUD5, SCN5A, VCAN, CLK3, PDP1, ATP6V0B, ST6GALNAC6, THBD, LDHC, SLC9A8, LILRA5, NCOA5, ADAMTS5, ARHGEF11, MLANA, EFNA5, MGRN1, B3GAT1, KLF11, CACTIN, EIF4G1, CFLAR, ADD3, CREB5, SUSD4, DMGDH, TSPAN18, SPRED1, CD22, PATL2, GMPR, PHKG2, PIP4K2A, KCNMB4, C12orf43, RNASEH2B, ADGRG3, PNOC, RNFT2, INO80D, CD79A, BTNL3, PKIA, SLC7A6OS, ZNF24, PLEKHO2, LETM1, PPP2R5B, TNPO1, NPM1, GYPA, KIR2DL4, GRINA, NINL, BMP2, LYST, IL15, THOC2, RIPOR1, ST13, KCNG1, PCYT2, KANSL1, SCP2, TENT5C, ZSCAN12, TRANK1, ZNF609, KIR2DL5B, NBPF9, SMAD1, NEBL, IRS1, MRPL27, KRTAP22-1, FCER2, NRBP1, PTCD3, GABBR1, RBM6, ID3, NCOA3, CHPT1, CD180, SPDYE3, ACSL1, XAF1, ALMS1, TOMM40L, HLF
Column: Table_2.XLS-adv_qry_agnst_gene_11_csv-Supplementary_table_1_Meta-analysis_of_blood_microarrays_from_PD_patients_using_NextBio
Caption: Click here for additional data file

Genes (25): DUSP1, LETM1, SSRP1, HBD, NAMPT, CA6, DUSP6, FAABTP, APBA2, VNN2, FOSB, TCEA1, EPB42, LILRA5, XAF1, FOS, SNCA, LTBP3, SNRNP70, SLC11A2, RPA4, RIOK3, MARCHF8, DDX17, OASL
Column: fnagi-09-00073.nxml--Gene_symbol
Caption: Table **2**  Highly ranked genes identified in meta-analysisSNCAHBDVNN2LILRA5EPB42MARCH8DUSP6RIOK3FOSFOSBDUSP1APBA2TCEA1OASLXAF1SLC11A2CA6LTBP3SNRNP70LETM1NAMPTSSRP1TMEM19RPA4DDX17

Paper: PMC5372821
